Paper: PMC11669227
Gene lists read by software from the paper's tables and supplementary files (Rummagene). Names were converted to human gene symbols, whatever the organism studied; row order is not kept.

Column: 13008_2024_Article_140.nxml-Table_2-14_co-expressed_cell_cycle-related_genes
Genes (8): CDC45, CDC6, CDK1, PLK1, PTHLH, SFN, SLC25A15, TTK

Column: 13008_2024_Article_140.nxml-Table_2-Unnamed_4
Genes (7): BUB1, BUB1B, CCNB1, CCNB2, CDC20, CDC25A, CDC25C

Column: 13008_2024_Article_140.nxml-Table_3-Genes
Genes (5): CCNB2, CDC20, CDC25C, CDK1, PLK1
